Paper: PMC8091793
Gene lists read by software from the paper's tables and supplementary files (Rummagene). Names were converted to human gene symbols, whatever the organism studied; row order is not kept.

Column: 13059_2021_2318_MOESM2_ESM.xlsx-S1I_CNA-mRNA_assoc_genes-gene
Caption: Three classes of genomic elements spanning 1,**2**  Additional file 2: Table S1A. Description of the open-chromatin sites of primary tumours and related normal tissues used in the analysis. Table S1B. Localised mutation frequencies in three classes of genomic sites across total mutations and subsets of mutations (total mutations, SBS signatures, ref./alt pairs). Table S1C. Localised mutation frequencies in TSSs and open-chromatin sites binned by mRNA abundance of target genes in matching tumour transcriptomes.Table S1D. Biological processes and molecular pathways with elevated mutation frequencies in TSSs. Table S1E. Localised mutation frequencies in CTCF sites grouped by conservation of CTCF binding in multiple cell lines. Table S1F. Localised mutation frequencies in CTCF sites grouped by motif presence and conservation of CTCF binding in multiple cell lines. Table S1G. List of hypermutated CTCF sites with constitutive binding and motifs (GRCh37). Table S1H. Interactions of genetic features (driver mutations, CNAs, genomic instability) and localised mutation frequencies. Table S1I. Genes in the identified CNA regions for which mRNA abundance increase is associated with copy number amplifications
Genes (279): SNTB1, PARP12, LMLN, ZNF696, UCKL1, HSF1, EHF, SPAG9, SLC39A4, CLNS1A, WWP1, NQO2, SENP5, FBXL6, PAK2, GPT, NRBP2, ZNF704, NARS2, CDKAL1, GMDS, PPT1, RCL1, RUBCN, PAPOLG, RPL8, PTK6, TRIT1, PGAP3, SNRNP48, ANKRD40, TXNDC5, ZNF217, ZC2HC1A, ALDH1A3, PCMTD2, SCRIB, WRNIP1, ERBB2, ANKRD46, LRRC59, MED24, RLF, MAPK15, BRAF, SACK1H, ZNF250, LTO1, MYC, C8orf33, ZNF251, TOP1MT, KDM4C, PARP10, BLOC1S5, E2F5, C17orf58, AK3, PAK1, SNX16, ELOVL2, AARD, RBIS, MED30, PEX13, EXOC2, MKRN1, LUC7L3, PRPF6, RIOK1, MEF2A, ARRDC4, SLC22A23, THRSP, PAK1IP1, BRD10, QRSL1, MROH1, CYC1, BPTF, OPLAH, USP35, RANBP9, PUS10, MTBP, HELZ2, SLC35B3, CHSY1, CDK12, NOL11, TUBB2B, GCNT2, PIGX, BCAS1, PSMG4, CEP19, SNRPA1, ARHGAP39, GRB7, RIPK1, LINS1, LRRCC1, MAL2, FARS2, DGAT1, DUSP22, LRRC28, UHRF2, GAB2, AAMDC, GRINA, BPHL, TTC23, SMIM13, NDUFC2, ZNF7, SSR1, ELF5, MCUR1, DNAJC5, RPP40, NAPRT, LRCH3, MFSD2A, EPPK1, GPAA1, PYCR3, NOL7, ORMDL3, EEF1D, NCBP2, STARD3, TARS3, TUBD1, DRC9, SYNM, EEF1E1, GMEB2, ZFAND1, ZNG1A, PIGZ, KCTD21, VPS28, TMEM14B, RNF19A, KPNA2, ADCK2, CAP1, PUM3, HELZ, SERPINB1, LRRK1, CAPN5, EXOSC4, EME1, GLI4, TSKU, GSDMB, CDYL, PEX2, BDH1, JARID2, ZBTB10, VEGFA, MRPL13, TRPS1, ZGPAT, AMZ2, ECI2, RMDN1, SLC33A2, RIC1, CPSF1, DTNBP1, EIF3H, PRRC2C, ABTB2, TIGD5, SMARCA2, C8orf82, RPL35A, SPATA20, TPD52L2, PLEC, IGF1R, KIFC2, INTS4, IFT56, GSDMD, IMPA1, JAK2, SLC16A6, NUP153, UTP23, CHMP4C, ZNF623, ADCK5, PPIE, COMMD5, ACSF2, ZNF16, ZNF34, FAM8A1, MTRES1, METTL13, CCND1, RSF1, SLC37A3, ACER3, LRRC14, VLDLR, CACNG4, TONSL, FAM50B, RFX3, PPP1R3G, PABPC4, PSMD3, EXT1, ZC3H3, DSP, ZNF707, PSMD12, TBC1D7, TMEM170B, SELENOS, PUF60, TPD52, PPP1R16A, SANBR, ASB7, TMEM14C, KIF13A, DLG1, FYTTD1, ZNF517, SLC52A2, LYSMD4, SERPINB6, TOB1, SHARPIN, ABCC3, DEK, CAT, NEDD9, RAD21, PPDPF, ARSG, RSAD1, PDCD1LG2, RANBP6, RTN4IP1, GFUS, NHLRC1, DSCC1, NRROS, BCL11A, MRPS28, MELTF, VAMP4, PITPNC1, CPNE3, EPN3, CDC37L1, KANK1, TM2D3, RHPN1, RECQL4, LYRM4, TPMT, THRA, NDUFB2, ALG8, KDM1B, TAF2, ZFTRAF1, BEND3, CAP2, SAMD10

Column: 13059_2021_2318_MOESM2_ESM.xlsx-S1I_CNA-mRNA_assoc_genes-ENSG
Genes (279): EPN3, DGAT1, ACER3, TOP1MT, PCMTD2, NUP153, CDKAL1, KDM4C, GMEB2, RIPK1, EEF1D, JARID2, HSF1, PTK6, EME1, MYC, DNAJC5, SMARCA2, ECI2, RIOK1, RTN4IP1, PSMG4, PDCD1LG2, RIC1, TMEM170B, CACNG4, SLC39A4, ORMDL3, SELENOS, CAP2, KCTD21, C17orf58, PAK1, FAM50B, ZNG1A, NRROS, GMDS, RAD21, SANBR, KPNA2, PPP1R3G, THRA, CYC1, NARS2, TPD52, ABCC3, CPNE3, TXNDC5, GSDMB, C8orf33, NRBP2, CAP1, NOL11, AMZ2, MTBP, PPDPF, PABPC4, MELTF, PPP1R16A, UTP23, MAL2, MFSD2A, SYNM, CAPN5, DTNBP1, STARD3, SPAG9, MED30, GPAA1, LRRK1, MTRES1, SENP5, LRRC28, PARP10, ARRDC4, KIFC2, PARP12, TUBB2B, RNF19A, BEND3, NAPRT, TUBD1, TPD52L2, ZNF623, ANKRD46, GPT, PAK2, SMIM13, PRPF6, BPHL, RBIS, RHPN1, PAK1IP1, RPL35A, TRPS1, ZNF704, DRC9, TTC23, LRRC14, KIF13A, KANK1, SACK1H, PIGZ, ACSF2, TSKU, ZFTRAF1, UCKL1, SHARPIN, UHRF2, ZFAND1, ZNF696, AARD, AK3, RMDN1, PSMD12, ZGPAT, BRD10, FYTTD1, CHSY1, ADCK5, ANKRD40, INTS4, RUBCN, EHF, ELOVL2, GCNT2, DLG1, PAPOLG, NDUFB2, COMMD5, PUS10, ZNF251, TMEM14C, BRAF, EXOSC4, TM2D3, GAB2, TRIT1, RPP40, DUSP22, ZC3H3, DEK, IMPA1, BDH1, RANBP9, ZNF7, RCL1, GSDMD, METTL13, IFT56, BCL11A, PPIE, LYRM4, ELF5, GFUS, PEX13, AAMDC, CCND1, TAF2, MAPK15, SNX16, VPS28, SLC35B3, SERPINB6, WWP1, RFX3, NHLRC1, SNRNP48, LINS1, CDC37L1, VLDLR, LRRC59, NQO2, CHMP4C, MEF2A, MCUR1, PITPNC1, RECQL4, PUF60, ABTB2, SCRIB, CLNS1A, QRSL1, MROH1, RANBP6, EXT1, ALDH1A3, SLC52A2, MRPL13, PUM3, FBXL6, OPLAH, NDUFC2, PEX2, VEGFA, ZNF217, LTO1, ZNF707, E2F5, CAT, C8orf82, MED24, TOB1, SAMD10, ARSG, GRINA, ZC2HC1A, MRPS28, ZNF517, EXOC2, SLC16A6, ASB7, JAK2, PIGX, WRNIP1, GRB7, FARS2, EIF3H, BLOC1S5, HELZ2, LUC7L3, RSAD1, CDK12, ARHGAP39, TARS3, CDYL, TIGD5, SERPINB1, SLC22A23, DSP, LRRCC1, ADCK2, SNRPA1, NCBP2, NEDD9, HELZ, SNTB1, PGAP3, BCAS1, FMC1, BPTF, SSR1, MAF1, ERBB2, FAM8A1, ZNF34, PPT1, DSCC1, ZNF250, KDM1B, ALG8, PLEC, LMLN, PYCR3, GLI4, CPSF1, PRRC2C, TMEM14B, RLF, CEP19, TONSL, PSMD3, ZBTB10, NOL7, EEF1E1, LRCH3, USP35, IGF1R, RSF1, THRSP, VAMP4, TPMT, SPATA20, MKRN1, SLC37A3, LYSMD4, ZNF16, RPL8, SLC33A2
